Paper: PMC7374691
Gene lists read by software from the paper's tables and supplementary files (Rummagene). Names were converted to human gene symbols, whatever the organism studied; row order is not kept.

Column: 41525_2020_Article_136.nxml--Gene; 41525_2020_136_MOESM3_ESM.xlsx-Sheet1-Gene_affected_reporting_only_if_not_all_exons_affected
Caption: Table **4**  Pathogenic and likely pathogenic intragenic CNVs identified by the CytoSure v3 oligo-array in 27,756 unique samples that would have been missed by the v2 oligo-arrayANKRD11ARSEATP7AAUTS2BCAP31BRCA2CASKCHD8CTNNB1DDX3XDEPDC5DMDEHMT1FBN1FHL1FOXP1GRIN2BHDAC8HERC2MBD5MED13LMEF2CNRXN1NSDHLPAX2PTHLHPTPN11RASA1RUNX1SATB2SCN2ASMARCA2STXBP1TCF4USP9X
Genes (35): ANKRD11, ARSL, ATP7A, AUTS2, BCAP31, BRCA2, CASK, CHD8, CTNNB1, DDX3X, DEPDC5, DMD, EHMT1, FBN1, FHL1, FOXP1, GRIN2B, HDAC8, HERC2, MBD5, MED13L, MEF2C, NRXN1, NSDHL, PAX2, PTHLH, PTPN11, RASA1, RUNX1, SATB2, SCN2A, SMARCA2, STXBP1, TCF4, USP9X
